Paper: PMC3709789
Gene lists read by software from the paper's tables and supplementary files (Rummagene). Names were converted to human gene symbols, whatever the organism studied; row order is not kept.

Column: ijms-14-12346.nxml--Gene
Caption: selected variants [27]. A summary of all identified UBC risk loci is shown in **Table 1**  Urinary bladder cancer risk variantsMYCTP63CLPTM1LTERTPSCAFGFR3/TACC3CBX6/APOBEC3ACCNE1UGT1ASLC14A1GSTM1NAT2
Genes (9): TERT MYC CCNE1 TP63 PSCA GSTM1 SLC14A1 CLPTM1L NAT2
